Paper: PMC9560915
Source: Rummagene, which extracts columns of genes from supplementary tables. Genes are given as human symbols even where the study used another organism, and not in the table's order.

Column: 10571_2021_Article_1157.nxml--Gene-CpG
Caption: specimens and 8 location-matched periventricular controls (autopsy specimens; see materials and methods and Table **1**)  Summary of clinicopathological features of patients with SEGA and control tissueTSC2TSC1NMIUnknownControl
Genes (11): CHD7, CLCC1, CYP4F12, GPT2, ICAM2, KLHL33, MFAP5, MTERF3, RLIG1, SELENBP1, SLC15A2
